Paper: PMC9438901
Gene lists read by software from the paper's tables and supplementary files (Rummagene). Names were converted to human gene symbols, whatever the organism studied; row order is not kept.

Column: Table1.XLSX-Supplementary_Table_1-Unnamed_0
Caption: Click here for additional data file
Genes (17): AGR2, CREB3L3, DDX3X, DNAJC10, FBXO17, FBXO27, FGF21, NGLY1, RNF103, RNF186, RNF5, SEL1L2, SERP2, TMEM117, TMEM67, UBAC2, UBE4B
